Gene lists read by software from the paper's tables and supplementary files (Rummagene). Names were converted to human gene symbols, whatever the organism studied; row order is not kept.

Genes (9): IL10 IL22 IL6 IL13 IL2 IL18 IL17A IL4 IL5
Column: fimmu-16-1735029.nxml-Table_3-Predictor_variable

Paper: PMC12827546
